Gene lists read by software from the paper's tables and supplementary files (Rummagene). Names were converted to human gene symbols, whatever the organism studied; row order is not kept.

Genes (146): A1BG AADAC ABCB11 ABCG8 ABI3 ACAA2 ACOT2 ADGRE1 AIF1 ALDH3A2 ALOX5AP ANGPTL4 ANXA2 APCS ASL AXL BDH2 C1QA C1QB C1QC CAMP CASP1 CAT CBX1 CCL8 CD14 CD52 CFP CHI3L1 CIRBP CKB CLEC6A COL4A1 CORO1A COTL1 CPS1 CSRP1 CTSG CXCL1 CXCL13 CXCL16 CXCL9 CYBA CYP8B1 CYTIP DBP DDT ECI1 EHHADH ELANE EMB ETNPPL F13A1 FBN1 FCER1G FCRL3 FMO3 FXYD5 G6PC1 GBP1 GLS2 GNMT GPX3 GRK2 GSTA2 GSTT1 GSTT2 H2AC12 H2AC15 H2AC7 HAL HDC HK2 HK3 HSD11B1 IER3 IFI30 IGFBP2 IL1B INMT IQGAP1 ISYNA1 LAPTM5 LCN2 LGALS3 LGMN LOXL1 LPL LRG1 LST1 LTF LY6D LY6S LY86 MARCO MCM5 MYO1F NAT8 NCF4 NR2F6 OAT ORM2 P2RY6 PCK1 PF4 PGLYRP1 PIP4K2A PKM PLAC8 PLEKHA2 PRC1 PRG2 PRRC2A PRTN3 PSMB9 RAPGEF4 S100A11 S100A6 S100A8 S100A9 SAA1 SAA2 SDC3 SELL SERPINA6 SH3BGRL3 SLC13A3 SLC15A3 SLC4A1 SLPI SPON2 SPP1 SPP2 SUCNR1 TGM2 THRSP TIMP1 TMSB10 TMSB4X TYROBP UAP1L1 UBD UGT1A10 UPP2 VAV1 VCAM1
Column: Table_1.docx-0-row_names_tT
Caption: Click here for additional data file

Paper: PMC8489661
